Gene lists read by software from the paper's tables and supplementary files (Rummagene). Names were converted to human gene symbols, whatever the organism studied; row order is not kept.

Genes (9): ABCA4, GUCY2D, CRX, RDH5, CNGB3, GNAT2, RPGRIP1, ADAM9, CNGA3
Column: 1746-6148-4-23.nxml--Candidate
Caption: minimum of 6 recombinants were identified for each of the 10 loci (See Table **2**)  Recombination frequencies between candidate gene loci (microsatellites at locus) and diseaseCNGB3CNGA3GNAT2ABCA4RDH5CORD8CORD9CRXGUCY2D

Genes (8): CNGB3, ABCA4, GUCY2D, CRX, CNGA3, ADAM9, GNAT2, RDH5
Column: 1746-6148-4-23.nxml--Locus

Paper: PMC2494547
